Source: Rummagene, which extracts columns of genes from supplementary tables. Genes are given as human symbols even where the study used another organism, and not in the table's order.

Genes (9): SLC22A8 BAP1 PRSS2 STARD13 EOGT PMEPA1 TH VHL MLPH
Column: v1.xml-Table_3-Gene_Symbol; v1.xml-Table_4-Gene_Symbol; v1.xml-Table_5-Gene_Symbol; v1.xml-Table_6-Symbol

Paper: PMC3754421
